Source: Rummagene, which extracts columns of genes from supplementary tables. Genes are given as human symbols even where the study used another organism, and not in the table's order.

Genes (5): F2, ATP5PF, F3, F7, F5
Column: materials-17-03511.nxml-Table_1-MaterialFormulation; materials-17-03511.nxml-Table_4-Material_Formulation; materials-17-03511.nxml-Table_5-Material_Formulation

Paper: PMC11278212
